Gene lists read by software from the paper's tables and supplementary files (Rummagene). Names were converted to human gene symbols, whatever the organism studied; row order is not kept.

Genes (15): CD14, CD19, CD27, CD4, CD63, CEACAM8, CSF1R, EGFR, ELANE, IFNAR1, IL6R, MRC1, NCAM1, PTPRC, SELL
Column: jciinsight-8-167042-s072.pdf-5-Antibody
Caption: Supplemental data

Paper: PMC10322684
